Paper: PMC9830223 (part 1 of 3)
Gene lists read by software from the paper's tables and supplementary files (Rummagene). Names were converted to human gene symbols, whatever the organism studied; row order is not kept.

Column: mmc12.xlsx-Sheet1-Unnamed_6
Caption: target genes for DE lncRNAs and miRNAs between the comparisons in any two stages. **Table S11**  Table S11. Stage-specific target genes of DE lncRNAs and miRNAs and their functional annotation, related to Figure 7
Genes (10): ADAMTS12, ATP4B, DNM3, EGR1, EPB42, FOS, KRT14, PFKFB1, SLC4A1, TMCC2

Column: mmc13.xlsx-Sheet1-Unnamed_2
Caption: influence of lncRNAs on the expression of PCGs by mediating miRNAs during the stages. **Table S12**  Table S12. Summary of the significantly (p < 0.05) negative correlation of miRNA-target pairs, related to Figure 7
Genes (545): ABCC5, ABHD12, ABHD17B, ABHD2, ABR, ACACA, ACER2, ACER3, ACP2, ADAM15, ADAMTS12, ADCY4, ADGRG3, ADORA1, AGBL4, AJUBA, AKAP10, AKNA, ALAD, ALDH1L2, ANK1, ANKRD33B, ANTXR2, AP3M2, AP4B1, API5, APOA2, APTX, AQP9, AREL1, ARFGEF2, ARHGAP1, ARHGAP18, ARHGDIA, ARHGEF18, ARHGEF38, ARID3B, ARL10, ARL6IP4, ARV1, ASAP1, ASRGL1, ASXL1, ATG7, ATL2, ATP1A1, ATP1B4, ATP2A2, ATP4B, ATP5MC1, ATP8B4, BAZ2A, BCORL1, BIN3, BLNK, BLVRA, BMX, BRD3, BST1, BTBD8, C2CD3, C3orf52, C4BPA, C5AR1, C5AR2, CACNG1, CADM1, CAMSAP2, CAND1, CAPN3, CASK, CAVIN2, CBARP, CBL, CBX6, CCDC50, CCDC60, CCNC, CCNF, CCSER1, CD14, CD163, CD207, CD24, CD44, CD68, CDC42BPA, CDC42BPG, CDK2, CDKN2C, CDS1, CEBPG, CEMIP2, CEP112, CEP192, CFAP68, CHD6, CHI3L2, CHMP4A, CHRM4, CLASP1, CLCA4, CLCN5, CMKLR1, CMTR1, CNMD, COL17A1, COL18A1, COL4A3, COX10, CPD, CPED1, CPSF6, CRACR2A, CRBN, CREB3L2, CREG1, CRTAM, CRTAP, CRTC3, CSF1R, CSF2RB, CTRC, CTSB, CUEDC1, CUX1, CXCR6, CYSLTR2, DAAM1, DCBLD2, DDX20, DEK, DENND1A, DHRS9, DIAPH1, DIAPH2, DIP2B, DMTN, DNAJC10, DNASE1, DNM3, DNTTIP2, DOCK4, DOCK7, DOK6, DRC9, DUSP5, DYNC1LI2, E2F7, EDN1, EEIG1, EGR1, EGR2, EHF, EIF1AX, EIF2AK2, EIF4E3, ELF1, ELMO2, ENTPD1, ENTPD3, EPB41, EPB42, ERC1, ESPL1, ESRP2, EVI2B, EXOC6B, EXOC8, EZH1, FAM111A, FAM114A1, FAM13A, FAM171B, FAM8A1, FANCD2, FBXL2, FBXL20, FBXL7, FCHSD2, FECH, FGGY, FHIP2B, FHL1, FKBP15, FLT3, FMO5, FOS, FOSB, FOSL2, FRAT2, FRMD4B, FURIN, GABRA1, GALNT10, GALNT12, GALNT15, GAS7, GATA2, GATAD2A, GBE1, GCSAML, GNG10, GPC1, GPD2, GPR82, GRIN3A, GRIP2, GRK3, GRWD1, GXYLT2, H6PD, HDAC5, HDAC9, HEPH, HGF, HIP1R, HIPK2, HMGB2, HS6ST1, HTR7, IFNAR2, IFNGR1, IGF2BP2, IGSF6, IL13RA1, INPP5A, INSRR, IPMK, IQSEC2, IRAK4, ITGAL, ITGAM, JDP2, JOSD1, JRKL, KATNB1, KCNB1, KCNRG, KCNS1, KDM2A, KIF16B, KIF4A, KIFC2, KIRREL3, KLB, KLHL13, KLHL3, KSR1, KYNU, LASP1, LAX1, LDHA, LEPROTL1, LGALSL, LIPE, LONRF3, LRCH1, LRCH4, LRRC8C, LSM6, LTB4R, LTBR, LUZP1, LYN, MAN1C1, MANEA, MANSC4, MAP4, MAP4K3, MAPK13, MAPK14, MAPRE2, MARK4, MAST2, MED12, MED16, MEF2A, MEIS1, MEST, MGME1, MINDY1, MIS18A, MITF, MLLT1, MOB1A, MOGAT2, MRPL22, MTURN, MXD1, MYCL, MYD88, NAV3, NDEL1, NDFIP2, NECTIN1, NFE2L1, NHSL2, NIBAN1, NID1, NOD2, NRP2, NUCKS1, NUDT16, NUDT3, NUDT7, NUMA1, NUP214, NUP43, NXPE3, OGFRL1, OPHN1, ORC1, OSMR, OTUB2, P2RX7, P2RY1, P2RY13, PADI2, PAPSS1, PARM1, PARP4, PCNA, PDCD10, PDE2A, PDE3B, PDE5A, PDIK1L, PDLIM5, PDLIM7, PDXK, PEAK1, PFKFB4, PGRMC1, PHF12, PIGQ, PIK3R5, PITPNA, PLAUR, PLBD1, PLBD2, PLCB1, PLCB4, PLCG2, PLEKHA7, PLEKHG3, PLEKHG6, PLEKHH1, PLEKHO1, PLIN5, PLK3, PML, PPARA, PPARD, PPIF, PPP1R12C, PPP1R3B, PPT1, PREP, PREX1, PRKAB1, PRKAG2, PRKCD, PRKG1, PRKX, PRR14L, PRRC2B, PRSS12, PRSS55, PSD3, PTAFR, PTGIR, PTPN7, PTPN9, PTPRE, PTPRO, PXN, PYGO1, QPCT, RAB11FIP5, RAB20, RAB27B, RAB29, RAB3IL1, RALGAPA2, RANBP10, RASGRP1, RASSF4, RBL1, RGS2, RHOH, RHOU, RIC8B, RIPK1, RNASE4, RNF169, RNF44, RPL7L1, RPS24, RPS6KA2, RPSA, RUNX1, RXFP4, SAMD12, SAP30, SAP30L, SART3, SBNO2, SCARB2, SCRG1, SDC3, SELP, SEMA3B, SENP8, SERPINB1, SERPINB6, SESN1, SESTD1, SFXN3, SHC1, SLC22A13, SLC24A4, SLC25A39, SLC25A43, SLC26A6, SLC36A1, SLC38A12, SLC45A4, SLC46A2, SLC4A1, SLC5A3, SLC6A20, SLC71A2, SMG6, SNX10, SOX6, SPATA6, SPI1, SPNS2, SPNS3, SPTB, SRC, SSC4D, STAT5B, STEAP4, STK3, STRADB, STX8, SURF6, SUSD6, SYNPO, SYTL4, TANGO6, TAOK1, TASL, TBC1D2, TBC1D8, TBKBP1, TCIRG1, TCOF1, TEAD3, TECPR1, TEK, TENT5C, TET3, TFE3, TFEC, THAP3, THRB, TLR3, TLR4, TM9SF4, TMED5, TMED7, TMEM140, TMEM254, TMEM40, TMEM43, TMEM52B, TMPPE, TMPRSS11E, TMTC2, TNFRSF19, TNFRSF1A, TNFSF13B, TNFSF15, TNR, TOB2, TP53INP1, TPPP, TRAK1, TRAK2, TRAT1, TRIM13, TRIM14, TRIM25, TRIM41, TRIM56, TRIM58, TRIM72, TRPM2, TSPAN3, TSR1, TTC31, TUT7, UBA6, UBE2O, UBE3C, UBN1, UBXN11, UBXN8, UNC5C, UNG, UQCRFS1, URI1, USP6NL, VAT1, VAV2, VAV3, VCAN, VDAC1, VLDLR, VMP1, VPS13D, VPS37C, VRK3, WDR77, WIPF2, WNT2B, WNT8B, WWC2, YWHAB, ZBTB22, ZBTB34, ZC3HAV1, ZCCHC2, ZFAT, ZFPM2, ZFYVE26, ZNF322, ZNF512B, ZNF516, ZNF609, ZNRF2, ZZEF1

Column: mmc10.xlsx-Sheet1-Unnamed_1
Caption: 123, 23, 188, and 12 stage-specific PCGs, lncRNAs, miRNAs, and metabolites, respectively (Figures 5A–5D, **Table S9**)  Table S9. The stage-specific molecules and their functions, related to Figure 5
Genes (27): ADAMTS12, AHSP, ASCL4, CRYBA4, CXCL2, DNM3, DRD4, EGR1, EGR3, FOS, FOXI2, HBB, KNCN, KRT14, MAL, NR4A1, NUCB1, PFKFB1, PRM2, SAMD7, SLC25A21, SLC45A1, SNCG, SPACA4, SPINK4, TNP2, ZNF697

Column: mmc10.xlsx-Sheet1-Unnamed_6
Caption: 123, 23, 188, and 12 stage-specific PCGs, lncRNAs, miRNAs, and metabolites, respectively (Figures 5A–5D, **Table S9**)  Table S9. The stage-specific molecules and their functions, related to Figure 5
Genes (5): ABHD14A, CD209, PDK4, S100A14, TRH

Column: mmc7.xlsx-Sheet1-Unnamed_2
Caption: −0.9, and p < 0.05 were predicted, which contained 235 lncRNAs and 1,015 PCGs (**Table S6**)  Table S6. Target genes of DE lncRNAs and miRNAs, related to Figure 7
Genes (652): ABL2, ACACA, ACAP2, ACIN1, ADAM19, ADAMTSL4, ADNP, AFF1, AGO4, AIFM1, AIG1, AKAP10, AKAP5, AKAP9, AKNA, AMELY, AMMECR1, ANAPC13, ANGPTL1, ANGPTL7, ANKHD1, ANKRD12, ANKRD52, ARAP2, ARFGEF1, ARFGEF2, ARHGAP17, ARHGAP30, ARHGAP32, ARHGAP35, ARHGAP4, ARHGEF11, ARHGEF16, ARID1A, ARMC7, ARMH3, ARPC4, ASCC3, ASH1L, ASXL1, ASXL2, ATG2B, ATOSA, ATP11C, ATP2A2, ATP5F1D, ATP5MK, ATP6V0A2, ATP7A, ATR, ATRN, ATXN1, ATXN7L1, AUH, AUP1, B3GALT2, BAZ2A, BCL6, BCL7C, BCORL1, BEND7, BIRC6, BLVRB, BMAL1, BNIP3L, BOD1L1, BPTF, C11orf42, C16orf90, C18orf54, C1QL1, C1orf54, C2CD3, CA12, CA2, CACNB2, CACNG1, CAMSAP1, CAMTA2, CARNMT1, CASP8AP2, CBL, CCDC186, CCDC39, CCDC88A, CCDC88C, CCDC90B, CCM2, CCNT2, CCT8L2, CDC25B, CDK5RAP2, CDKN2AIP, CEP250, CEP43, CEP85L, CGAS, CGGBP1, CHD2, CHD6, CHD7, CHD8, CHORDC1, CHTOP, CHURC1, CIART, CIC, CKM, CLASP1, CLCA4, CLEC1B, CLTC, CMTM8, CNOT1, CNOT3, COMMD2, COPS2, COX5B, COX6A1, COX7A2L, COX7B, CPT1B, CREB1, CREBBP, CRTC2, CRTC3, CRYBA4, CSF2RB, CSRP2, CTNND1, CUL3, CUL5, CYBB, DCAF1, DDHD2, DDX17, DDX51, DHX36, DHX38, DHX9, DIAPH1, DICER1, DIP2B, DLG1, DLGAP4, DNAH6, DNAJB13, DNAJC19, DNM3, DNTTIP2, DOCK11, DOP1A, DOT1L, DPP8, DVL1, DVL3, DYNC1H1, EDEM3, EEF1B2, EGR1, EHBP1L1, EIF3G, ELF4, EME2, EML4, EP300, EP400, EPC2, EPM2AIP1, ERCC6L2, ERO1A, ERRFI1, ESRP2, EZH1, FAAP100, FAM168A, FAM171B, FAM193A, FAM3C, FAM76B, FAM91A1, FANK1, FARP1, FBXL20, FBXL4, FBXO38, FHOD1, FILIP1L, FLNB, FMNL1, FMR1, FOS, FOXJ2, FOXJ3, FRMD4A, FYN, GATAD2B, GBF1, GCC2, GCNT7, GFPT1, GLG1, GLI1, GLYR1, GOLGB1, GOSR1, GPR174, GPS1, GRK3, GTF2A1, GTF3C1, HAUS3, HBZ, HDAC10, HEATR5B, HECTD1, HERC2, HIVEP1, HIVEP2, HMGN4, HNRNPA3, HNRNPH3, HNRNPU, HTR2B, HUWE1, HYCC2, IGF2R, IHO1, IL17RB, INO80D, INPP5D, INPP5E, INSYN2B, IQCH, IQSEC1, IREB2, ITPR2, JADE2, KCNJ13, KCNQ5, KCNRG, KDM6B, KIDINS220, KLB, KLHL15, KLHL28, KLHL8, KMT2B, KMT2C, KMT2E, KPNA1, KPNA4, KPNA5, KRAS, KSR1, LARP1, LATS1, LENG8, LRP2BP, LRRC18, LRRCC1, LRRK1, LUC7L3, MAB21L2, MACF1, MAML1, MAN2A1, MANEA, MAP2K6, MAP3K2, MAP3K3, MAP3K9, MAPK1IP1L, MARCHF7, MASP2, MBD6, MCM3AP, MDN1, MED12, MED13, MED14, MEGF8, METTL23, METTL25, MGAT4A, MIB1, MIDEAS, MIDN, MKLN1, MLH3, MLXIP, MMP25, MON2, MRS2, MRTFA, MSL2, MT-ATP6, MT-ATP8, MT-ND5, MT-ND6, MTDH, MTMR7, MTMR9, MTOR, MXD1, MYCBP2, MYG1, MYH7, MYO9B, MYSM1, N4BP2, NAA25, NAP1L1, NBEAL2, NCOA2, NCOR2, NDUFA2, NDUFB10, NDUFS5, NECTIN1, NEMF, NEMP2, NFATC1, NFKBIB, NIFK, NIPAL4, NIPBL, NKTR, NOTCH2, NOVA2, NPAT, NR2C2, NRBP2, NSA2, NSD1, NTHL1, NUDT21, NUFIP2, NUP107, NUP205, NUP62CL, NUS1, OAZ1, OGN, OMD, OR2B6, OTUD4, OTUD7B, P2RY10, PACS1, PAK2, PALS1, PANK2, PANK4, PAPLN, PAPOLG, PCDHAC2, PCDHGA4, PCGF2, PCNA, PCNP, PCNX1, PDCD6IP, PDE4A, PDP1, PDS5A, PDS5B, PDXP, PDZD8, PEAK1, PFKFB1, PGPEP1, PHF3, PHF6, PHIP, PI4KA, PIGN, PIK3C2B, PIK3CA, PITPNB, PLAGL2, PLK1, POLR1D, POLR2A, POLRMT, PPBP, PPIB, PPL, PPM1J, PPP1CA, PPWD1, PRAM1, PRDM2, PREX1, PRKAA1, PRKD2, PRKDC, PROSER1, PRP4K, PRPF39, PRPF8, PRR14L, PRRC2A, PRRC2B, PRXL2A, PSMB3, PSMC4, PSPC1, PTAR1, PTGES3L, PTX4, PUM2, PURG, PUSL1, PYGM, QARS1, QSER1, RAB38, RABAC1, RABEP2, RALA, RALGAPA2, RANBP2, RARA, RASGRP4, RASSF2, RB1CC1, RBAK, RBM12B, RBM15, RBM26, RBM39, RBMS1, RC3H2, RCOR1, RDH16, REL, REV3L, RFX1, RFX7, RGL2, RICTOR, RIF1, RIN3, RIPK1, RIPOR1, RLIM, RNF138, RNF169, RNF187, RNF19A, RNF44, RNPC3, ROCK2, RPAP3, RPL10, RPL37, RPL7, RPS17, RPS27L, RPS7, RPTOR, RSU1, SAFB, SAFB2, SAMD4B, SAMD8, SAP30L, SBNO1, SCUBE3, SEC16A, SEC22A, SEC31A, SEC61B, SECISBP2L, SEL1L, SENP5, SENP6, SERF2, SERPINB10, SETD1A, SETD2, SETD5, SF3A1, SF3B1, SF3B2, SH3BGRL2, SH3BP5, SHE, SIK2, SIRT1, SLC10A1, SLC13A5, SLC18A2, SLC1A2, SLC24A4, SLC25A21, SLC25A36, SLC25A6, SLC30A7, SLC35A5, SLC35B4, SLC35G2, SLC36A1, SLC6A20, SLC8A1, SLC9A8, SLCO3A1, SLF2, SMAP2, SMARCA5, SMG1, SMOX, SNAPC3, SNRNP48, SNRPE, SNX29, SOCS5, SORL1, SOS1, SPAG9, SPARCL1, SPEN, SPON1, SPOPL, SPTAN1, SREK1, SREK1IP1, SRGAP2, SRRM1, SRRM2, SRSF10, SRSF12, SRSF4, SRSF6, SSH1, STOML2, STRN, STX8, SUGT1, SUPT16H, SUPT20H, SUPT6H, SUSD6, SUZ12, SVIL, SYCE1, SYNCRIP, SYNE3, SYNJ1, SYNJ2, SYTL4, TAF10, TAF3, TANC2, TASOR, TASOR2, TCF20, TEP1, TET3, TEX14, THOC2, THRAP3, THUMPD3, TIA1, TIAM1, TMA7, TMEM126A, TMEM164, TMEM33, TMSB10, TNFRSF1B, TNPO1, TNRC18, TNRC6B, TNRC6C, TONSL, TOP2B, TPM4, TPP1, TPT1, TRAF6, TRANK1, TRERF1, TRIM13, TRIM33, TRIM58, TRIO, TRIP11, TRMT2A, TRRAP, TSPAN5, TTC39C, TUT7, TXNDC9, U2SURP, UBA6, UBE3A, UBE3C, UBR4, UGGT1, UHRF2, USF3, USP34, USP35, USP48, USP9X, UTP15, UTP20, UTRN, VIRMA, VPS13B, VPS13D, VPS8, WASL, WDFY3, WDFY4, WDR33, WIPF2, WNK1, WNT2B, XCR1, XPO6, XRRA1, YLPM1, YTHDC1, YTHDF2, ZAP70, ZBED5, ZBTB11, ZBTB33, ZBTB44, ZBTB7A, ZC3H13, ZFC3H1, ZFHX3, ZFP36, ZFR, ZFYVE26, ZKSCAN1, ZMIZ1, ZMYM1, ZMYM6, ZNF292, ZNF385A, ZNF624, ZNF638, ZNF800, ZNRF2, ZSCAN20, ZSWIM8, ZZEF1

Column: mmc7.xlsx-Sheet1-Unnamed_5
Caption: −0.9, and p < 0.05 were predicted, which contained 235 lncRNAs and 1,015 PCGs (**Table S6**)  Table S6. Target genes of DE lncRNAs and miRNAs, related to Figure 7
Genes (1839): A2M, A2ML1, AARS1, AASDHPPT, ABCA1, ABCC9, ABCF1, ABHD11, ABHD16A, ABHD17A, ABHD17C, ABHD4, ABL1, ABTB3, ACP4, ACSF2, ACTN1, ACTN3, ACTR2, ACTR3, ACTR6, ADAM21, ADAMTSL5, ADAP1, ADARB1, ADAT3, ADCK1, ADCK5, ADD1, ADGRD1, ADIPOQ, ADIPOR2, ADNP, ADORA3, AEBP1, AEN, AFG1L, AGBL2, AGXT2, AIF1, AIRE, AJUBA, AK5, AKAP10, AKAP3, AKT2, ALDH16A1, ALDOA, ALDOC, ALG5, ALKBH1, ALOX5, ALOX5AP, ALPL, AMBN, AMELY, AMPD2, ANAPC16, ANGPTL4, ANK1, ANKH, ANKRD10, ANKRD53, ANKRD55, ANKRD6, ANKS3, ANTKMT, AOC1, AP1S1, AP1S3, AP2B1, AP3B1, AP3D1, APBA1, APC2, APOBEC3B, APOM, APPL2, AQP2, ARF6, ARHGAP26, ARHGAP6, ARHGEF6, ARHGEF7, ARID2, ARID3C, ARID5B, ARL14, ARL3, ARL4C, ARL6, ARMCX5, ARMH1, ARPC1A, ARTN, AS3MT, ASAH1, ASAP1, ASAP3, ASB8, ASCC1, ASCC2, ASNS, ASPDH, ASPRV1, ASPSCR1, ASTL, ATAD5, ATF7IP, ATG10, ATG4C, ATG7, ATL1, ATOSB, ATP1B1, ATP2B4, ATP2C2, ATP5MG, ATP6AP1, ATP6V0B, ATP6V1B1, ATP6V1G2, ATXN1, AVPR1B, AXIN1, AZI2, B3GAT3, B3GNT2, B3GNT4, B4GALT2, B4GAT1, BABAM2, BAD, BAG6, BAIAP3, BANF2, BCAS3, BCAS4, BCDIN3D, BCL6, BCL7A, BCL7B, BCL9L, BCLAF1, BEST1, BEST4, BFAR, BICRAL, BLTP2, BLTP3B, BLVRA, BLVRB, BNIP3, BOLA1, BPI, BRIX1, BRMS1, BRPF3, BRSK1, BSCL2, BST1, BTBD19, BTBD2, BTN2A2, BUD23, C12orf56, C14orf93, C19orf25, C19orf47, C19orf84, C1QTNF1, C1orf74, C20orf96, C22orf15, C2orf42, C2orf68, C2orf69, C5orf15, C9orf72, CA7, CABIN1, CACNA1E, CACNA1H, CACNG3, CALY, CANT1, CAPN15, CAPN7, CAPSL, CARS1, CARS2, CASTOR1, CATSPER1, CATSPERQ, CBFB, CBL, CBX6, CC2D2A, CCDC12, CCDC166, CCDC186, CCDC195, CCDC197, CCDC24, CCDC3, CCDC78, CCDC81, CCDC87, CCL14, CCL16, CCL19, CCL21, CCL26, CCL27, CCL3L1, CCL4, CCL5, CCN2, CCNE2, CCNG1, CCNH, CCNY, CCR6, CCSER1, CCT3, CCT4, CD151, CD163, CD177, CD2, CD244, CD320, CD34, CD37, CD38, CD3D, CD3E, CD3G, CD44, CD47, CD48, CD5, CD6, CD69, CD79B, CDA, CDADC1, CDC27, CDC42BPA, CDC45, CDC50A, CDCP2, CDH16, CDHR5, CDIP1, CDKAL1, CDKN2AIP, CDPF1, CDS1, CEBPA, CEBPB, CEBPD, CEBPG, CELF1, CELSR1, CEMIP, CENATAC, CEND1, CENPQ, CEP43, CERCAM, CERK, CERS4, CES3, CFAP410, CFAP45, CFAP46, CFAP61, CFAP74, CHD1L, CHD2, CHFR, CHLSN, CHMP2B, CHST15, CHSY1, CHTF18, CHTOP, CIAO1, CIAO2B, CIAO3, CILP, CLASRP, CLCN6, CLDN10, CLDN15, CLDN3, CLDN4, CLDN5, CLDN6, CLDN9, CLEC11A, CLEC3B, CLIC4, CLMN, CLN3, CLPX, CLRN3, CLSTN1, CLXN, CMAS, CMC1, CMIP, CNBD2, CNNM2, COL12A1, COL26A1, COL2A1, COMMD1, COP1, COPS9, COQ4, COQ8A, CORO1A, COX16, COX19, COX4I1, COX5A, COX6B2, COX7A2, COXFA4L2, CPB2, CPEB4, CPLANE2, CPNE1, CPXM1, CRACR2A, CRACR2B, CREB3, CRHR2, CRLF3, CRP, CRTAM, CRTC3, CRYBA4, CRYBB1, CRYBG3, CSKMT, CSNK1D, CSNK1G2, CTR9, CTSB, CTSC, CTSF, CTXN2, CUEDC1, CUL3, CWC25, CWF19L2, CXCL14, CXCR5, CXXC5, CYB5R1, CYBB, CYBRD1, CYP17A1, CYP2E1, CYP2R1, CYP2W1, CYTH1, DAD1, DAPL1, DAZAP1, DBNDD2, DCAF17, DCLK3, DCTN3, DCXR, DDC, DDIAS, DDIT4, DDOST, DDX1, DDX20, DDX24, DDX39B, DDX42, DDX56, DEAF1, DECR2, DEFB127, DEFB128, DEFB129, DEFB136, DENND2B, DENND5A, DERA, DERL3, DEUP1, DGAT1, DHX57, DIABLO, DICER1, DIRAS1, DISC1, DKKL1, DLL1, DNAJB12, DNAJB5, DNAJB6, DNAJB9, DNAJC3, DNASE1L1, DNM1, DNMT3A, DOCK10, DOK2, DPF2, DPH2, DPH5, DPM1, DPP3, DPY19L4, DRAXIN, DRD4, DSTN, DTNBP1, DTX4, DUS1L, DUSP2, DUSP23, DUT, DYM, DYNC1I1, DYNC1I2, DYNC2I2, DYNLL2, DYNLT3, DYNLT4, DYRK1A, EBF4, ECE1, ECHS1, ECRG4, EDEM3, EED, EEF1D, EEPD1, EFCAB7, EGFR, EGLN3, EHBP1L1, EIF1B, EIF2B3, EIF3H, EIF4G2, EIF4G3, ELOB, EME1, EMILIN2, EML3, EMSY, ENAM, ENGASE, ENPP1, ENPP6, ENTPD3, EPB41L2, EPB41L4A, EPHA6, EPHB6, EPM2AIP1, EPS8, EPS8L2, EPS8L3, ERBB3, ERC1, ERCC3, ERFE, ERRFI1, ESPNL, ESRP1, ESRRA, ESYT1, ETFB, ETS1, ETV6, EVI5, EXOC3L2, EXOSC2, EXOSC6, EXOSC7, EXOSC8, EXT1, F13A1, FADS2, FADS3, FAIM2, FAM111A, FAM111B, FAM120B, FAM13A, FAM13C, FAM161A, FAM180B, FAM181B, FAM193A, FAM221B, FAM222B, FAM240B, FAM3A, FAM43B, FAM78A, FAM89B, FANCG, FANCI, FARP2, FASN, FBRSL1, FBXL14, FBXL16, FBXL5, FBXL6, FBXO42, FBXO47, FBXW7, FCGR1A, FCGRT, FCRL1, FCRL3, FCRL4, FCRL6, FCRLA, FDFT1, FECH, FERMT3, FETUB, FGFR3, FGGY, FIBCD1, FIGNL1, FILIP1, FIS1, FITM2, FKBP2, FLI1, FLNA, FLYWCH1, FLYWCH2, FMO4, FMO5, FMOD, FNBP1, FNBP4, FNDC3A, FOSL2, FOXJ3, FOXN1, FOXR1, FRMD8, FRMPD4, FTSJ3, FUOM, FZD8, G6PD, GAB3, GABARAPL1, GABBR1, GABRG3, GADD45B, GAL3ST3, GALM, GALNT11, GALNT15, GALNTL5, GALT, GAMT, GANAB, GAPT, GAREM2, GARS1, GAS2L2, GATA4, GATD1, GBA2, GBE1, GBP2, GDAP1L1, GDI1, GDPD3, GEMIN6, GEMIN7, GEN1, GFI1, GFOD1, GFUS, GFY, GGCX, GH1, GIMAP2, GIMAP4, GIMAP6, GIMAP8, GINS2, GINS4, GLG1, GLI4, GLMP, GLRX5, GLYATL2, GLYATL3, GLYR1, GNA11, GNA15, GNAI3, GNAT2, GNB1, GNB4, GNE, GNG13, GNL1, GNPDA2, GNPTG, GNS, GOLGA7, GOLM1, GORAB, GPANK1, GPAT4, GPATCH4, GPC5, GPIHBP1, GPR101, GPR107, GPR137, GPR32, GPRASP1, GPRASP2, GPS1, GPX5, GPX6, GRAMD4, GRHL1, GRIA4, GRIP2, GRK3, GSDMD, GSE1, GSG1L, GSN, GSTA1, GSTA4, GSTM3, GSTT4, GTF2A1, GTF2B, GTF3A, GTSE1, GUCY1A1, GUF1, GVQW3, GYG1, GZMH, H1-3, H2AC1, H2AC20, H2AC21, H2AC6, H2AZ2, H2BC10, H2BC21, H2BC5, H3-7, HADHA, HAGHL, HAS1, HCFC1R1, HDAC4, HEATR9, HECTD4, HELB, HES1, HES6, HFE, HGH1, HHEX, HIF1AN, HIKESHI, HIP1, HIPK2, HIPK4, HIRA, HLTF, HMGA1, HMMR, HMOX2, HNMT, HNRNPM, HNRNPR, HPCAL1, HRG, HRH1, HSD11B1, HSD17B2, HSD17B4, HSF1, HSF5, HSPA13, HSPA6, HSPBP1, HYOU1, ICAM2, ID2, IDE, IDH3B, IFNA1, IFNAR1, IFNE, IFNGR2, IFNK, IFT22, IFT25, IFT52, IGF2R, IGSF3, IKBKE, IKBKG, IKZF1, IL10RB, IL11, IL27, IL6, IL7R, ILF2, ILKAP, ILRUN, IMP4, ING1, ING2, INKA2, INPP5A, INPP5D, INTS3, INTS5, INTS8, IPO13, IQANK1, IQGAP1, IQGAP3, IRAK3, IRF2, IRF7, IRF8, IRS2, ISG20, ISOC2, ITGA6, ITGB3, ITLN2, IVNS1ABP, IZUMO4, JAKMIP3, JARID2, JCHAIN, JMJD8, KANK3, KANSL1, KANSL2, KASH5, KATNAL1, KBTBD13, KBTBD3, KBTBD4, KCNAB1, KCND3, KCNG1, KCNJ8, KCNK4, KCNK7, KCNQ3, KCNRG, KCNS1, KDM7A, KIAA0930, KIAA1143, KIAA2013, KICS2, KIF11, KIF15, KIF17, KIF2C, KIF3C, KLF11, KLF13, KLF14, KLHDC2, KLHL30, KLHL36, KLHL9, KLK1, KLK15, KLK4, KLK5, KLK6, KLK7, KLRB1, KLRD1, KLRG1, KLRK1, KMT5C, KNG1, KPNA7, KREMEN2, KYAT3, L2HGDH, LALBA, LASP1, LAX1, LBP, LCP1, LDLRAD1, LDLRAD4, LEKR1, LETM1, LGALS3BP, LHPP, LHX3, LIF, LIM2, LIPG, LIPI, LLPH, LMBRD2, LMNB2, LMNTD2, LNX2, LPIN2, LRMDA, LRP10, LRP3, LRRC42, LRRC43, LRRC45, LRRC4B, LRRC59, LRRC63, LRRC75A, LRRC8B, LRRC8C, LRRC8D, LSM7, LTA, LTBP3, LY6G5C, LY6H, LY6L, LY9, LYL1, M6PR, MAB21L3, MACO1, MACROH2A1, MAD2L2, MAIP1, MAP3K1, MAP3K11, MAP3K2, MAP7, MAPK13, MAPK14, MAPK15, MAPK3, MAPK4, MAPKAP1, MAPT, MARCHF1, MARCHF2, MARCHF8, MARK4, MAT2A, MAT2B, MATN4, MB21D2, MBNL1, MBOAT1, MBP, MC2R, MC5R, MCAM, MCCD1, MCM4, MCRIP2, MDFIC, MDN1, MEAK7, MECP2, MED13L, MED27, MEDAG, MEF2D, METRNL, METTL26, METTL27, METTL6, MFN1, MFRP, MGAT1, MGRN1, MICU1, MIF, MITF, MKNK2, MLKL, MLNR, MLXIP, MLXIPL, MMP11, MMP14, MMP28, MMUT, MNX1, MOB3A, MOB3B, MOCS3, MOG, MORC2, MOS, MOSMO, MPP7, MPZL2, MPZL3, MROH1, MROH6, MRPL11, MRPL27, MRPL28, MRPL40, MRPL44, MRPL52, MRPS23, MS4A12, MS4A13, MS4A5, MS4A7, MSANTD4, MSMP, MTCH2, MTFMT, MTFP1, MTFR2, MTG1, MTHFR, MTIF3, MTMR11, MTMR3, MTMR4, MTSS1, MUL1, MYL3, MYL4, MYO1G, MYOM1, MYRIP, NAB2, NABP2, NACC1, NACC2, NADK, NAGK, NAP1L4, NARS1, NAV3, NAXE, NBAS, NBEAL2, NCKAP5L, NCLN, NCOA3, NCOR2, NDEL1, NDST1, NDUFA9, NDUFB8, NDUFB9, NDUFS3, NECAP2, NEIL2, NEK8, NELFA, NEMP1, NEU2, NEUROG1, NFAM1, NFIA, NFIX, NFKBIL1, NFS1, NFYA, NGEF, NIBAN1, NIN, NINL, NIPA2, NIPSNAP3A, NKAPL, NKG7, NKPD1, NKX1-2, NKX6-2, NKX6-3, NME4, NME7, NMRAL1, NOP14, NOP56, NOSIP, NOTUM, NPAS2, NPAS4, NPC1L1, NPHP1, NPPB, NPR1, NPR2, NR3C1, NRG1, NRG2, NRIP3, NRN1, NRSN2, NSD2, NT5DC1, NTNG1, NTNG2, NUDCD2, NUDT16L1, NUDT22, NUDT3, NUP107, NUP214, NUP50, NUP98, NUPR1, NXF1, NXPH4, ODC1, OGDH, OLIG1, OLIG2, OLR1, OR10K2, OR10R2, OR2I1, OR4B1, OR56A4, OSBP2, OSBPL5, OSER1, OSM, OSTC, OTOS, OTUB2, OTUD7A, OTUD7B, OTULIN, OTULINL, OXA1L, OXNAD1, P2RY1, PACRG, PACS1, PACSIN1, PAG1, PAMR1, PANK2, PARK7, PARN, PARP11, PARP12, PASK, PAX3, PCBP1, PCDHB7, PCDHGA4, PCDHGA6, PCDHGB1, PCDHGB5, PCM1, PCMTD1, PCSK4, PDCD7, PDE3B, PDE4B, PDE7B, PDE8A, PDGFB, PDIA5, PDK1, PDP2, PDPR, PDZD9, PELI3, PENK, PEPD, PER2, PFDN1, PFKL, PFKM, PGAP2, PGAP6, PGBD1, PGLYRP3, PGLYRP4, PGM1, PHACTR1, PHACTR4, PHC1, PHF21B, PHRF1, PHYHIPL, PICALM, PIDD1, PIGK, PIGL, PIGO, PIGQ, PIGS, PIGT, PIH1D1, PIK3CD, PINK1, PIP4K2A, PIP4K2B, PKMYT1, PKN3, PLAG1, PLB1, PLBD1, PLCB3, PLCG2, PLD3, PLEKHH2, PLK2, PLK3, PLOD3, PLPP7, PLXDC1, PLXNA3, PNPLA2, POLD2, POLDIP3, POLG, POLM, POLR2G, POLR2M, POU1F1, PPARA, PPCDC, PPL, PPM1L, PPP1CB, PPP1R13B, PPP1R14B, PPP1R37, PPP2R5E, PPP4C, PPP4R4, PPP6R1, PRCP, PRDM12, PRDX5, PREX1, PRKAB2, PRKAG2, PRKCB, PRKDC, PRMT5, PRMT6, PROC, PROCA1, PRPH2, PRPS2, PRR12, PRR29, PRR3, PRR35, PRR5, PRRC2A, PRRC2B, PRRG2, PRRX1, PRSS2, PRSS21, PRSS33, PRSS55, PRX, PRXL2A, PSD2, PSMB1, PSMC3, PSMC5, PSMD14, PTAR1, PTCH2, PTGER3, PTH1R, PTH2, PTK2B, PTPDC1, PTPMT1, PTPN11, PTPN18, PTPRE, PTPRH, PTPRJ, PTPRN2, PURB, PWWP2B, PWWP3A, PYCR3, QKI, QRFP, QSOX2, R3HDM2, R3HDML, RAB10, RAB11B, RAB11FIP3, RAB14, RAB1B, RAB34, RAB38, RAB3C, RAB3IL1, RAB40C, RAB42, RAB7B, RABIF, RAC3, RAD1, RAD51AP1, RAD51C, RAI14, RALA, RALGAPA2, RALGAPB, RAN, RAP1A, RAP1B, RAPGEF5, RASA1, RASL10B, RASL11B, RASL12, RASSF3, RASSF7, RB1, RBCK1, RBFOX3, RBM11, RBM23, RBM39, RBMXL1, RBPJL, RCBTB2, RCC1, RCN3, RD3L, REM2, RFC4, RFNG, RFTN1, RFWD3, RGP1, RGS13, RGS2, RHAG, RHBDL1, RHBG, RHCE, RHCG, RHEX, RHPN1, RIMBP2, RIMKLA, RIOX2, RLBP1, RNF181, RNF217, RNF222, RNF26, RNF38, RNF41, RNMT, RNPC3, ROGDI, ROM1, ROMO1, ROPN1L, RPIA, RPL10, RPL17-C18orf32, RPL23, RPL27A, RPL28, RPL34, RPL6, RPLP2, RPP21, RPP25, RPP25L, RPS11, RPS15, RPS25, RPS6KA2, RPS6KA4, RPS6KC1, RPS8, RPUSD1, RRAD, RRAS, RRBP1, RRP7A, RSRP1, RTN4R, RTP2, RUFY3, RUNX3, RWDD4, RXRA, S100A1, S100A12, S100A14, S100A2, S100A3, S100A4, S100A5, S100A6, S100A8, S1PR4, SACK1H, SAMD12, SAP30, SATB1, SAV1, SC5D, SCAF1, SCAF4, SCAF8, SCAMP1, SCAMP4, SCAMP5, SCAND1, SCAND3, SCART1, SCGN, SCLY, SCN4A, SCRG1, SCRT1, SCT, SCTR, SCX, SCYL1, SCYL2, SDF2, SDR16C5, SDR42E1, SDR42E2, SEC11A, SEC22A, SEC31B, SELENOM, SELENOP, SELENOS, SENP1, SEPTIN10, SEPTIN12, SEPTIN2, SEPTIN7, SEPTIN9, SERHL2, SERPINB1, SERPINB6, SERPINB9, SERPINE1, SERPINE2, SERTAD1, SERTAD3, SETD2, SETD5, SETX, SF3A1, SF3B2, SF3B4, SFTPB, SFXN2, SGF29, SGIP1, SGK2, SGPP1, SGTA, SH2D4B, SH3BP2, SH3BP4, SH3BP5, SH3RF3, SHISA7, SHMT2, SIGMAR1, SKP1, SLAMF1, SLAMF7, SLAMF8, SLC10A3, SLC12A1, SLC14A2, SLC16A3, SLC17A1, SLC17A2, SLC17A3, SLC17A4, SLC17A7, SLC1A2, SLC22A1, SLC22A15, SLC22A2, SLC25A13, SLC25A2, SLC25A22, SLC25A33, SLC25A45, SLC26A8, SLC27A3, SLC27A4, SLC28A1, SLC29A2, SLC30A7, SLC35E2B, SLC35E3, SLC35F3, SLC37A3, SLC37A4, SLC39A5, SLC3A2, SLC51B, SLC52A1, SLC5A1, SLC5A4, SLC6A6, SLC6A9, SLC75A1, SLC7A10, SLC7A7, SLC8A1, SLIRP, SLPI, SMAD9, SMARCB1, SMARCC2, SMARCD2, SMC6, SMG5, SMIM29, SMIM31, SMLR1, SMTN, SMURF1, SMYD3, SNAPIN, SNED1, SNRNP200, SNRPB, SNRPE, SNRPN, SNTB1, SNW1, SNX14, SNX29, SNX9, SOD1, SORL1, SOS2, SPACA6, SPAG5, SPAG6, SPAG8, SPATA21, SPATA31G1, SPDEF, SPDYA, SPECC1, SPEF2, SPG21, SPIDR, SPMAP1, SPMIP7, SPPL2B, SPRED2, SPTAN1, SPTBN4, SPTLC2, SRGAP1, SRGAP2, SRGAP3, SRRM2, SRRM4, SRSF6, SRSF7, SSR3, SST, ST18, ST3GAL2, ST3GAL3, ST8SIA1, STAC3, STARD7, STAT6, STIM1, STK33, STK4, STMN4, STOM, STOML2, STON2, STRAP, STUB1, STUM, STX10, STX1A, STX2, STX5, STXBP6, SUDS3, SULT1A3, SUN1, SUPT20H, SUPT6H, SUSD1, SUZ12, SV2A, SWI5, SWT1, SYCE1, SYF2, SYNCRIP, SYNE3, SYNJ2BP, SYS1, SYT3, SYTL5, SZRD1, TAB2, TACC3, TAF12, TAF15, TAF6L, TAF7, TAFAZZIN, TALDO1, TANC1, TAOK3, TARBP1, TATDN1, TBC1D1, TBC1D10A, TBC1D13, TBC1D20, TBC1D22A, TBC1D7, TBC1D8, TBK1, TBL2, TBX6, TBXAS1, TCEA3, TCEANC2, TCF7, TCOF1, TDRD1, TDRD9, TEAD2, TEFM, TERB1, TEX14, TEX26, TEX261, TEX28, TFEC, TG, TGIF1, TGM6, THAP12, THAP5, THOC6, THOP1, THUMPD3, THY1, TIA1, TIFAB, TIGD3, TIGD4, TIGD5, TKTL1, TKTL2, TLCD1, TLE2, TLE5, TLN1, TLR8, TMA16, TMBIM6, TMC2, TMED4, TMEM106B, TMEM127, TMEM14A, TMEM150A, TMEM154, TMEM176A, TMEM179B, TMEM190, TMEM201, TMEM223, TMEM238, TMEM255A, TMEM41B, TMEM42, TMEM50A, TMEM50B, TMEM52, TMEM52B, TMEM59, TMEM79, TMEM8B, TMEM9B, TMPRSS9, TMTC2, TNF, TNFAIP3, TNFAIP8, TNFRSF12A, TNFRSF9, TNIP2, TOMM7, TOX2, TP53TG5, TPD52L1, TPST2, TRAF3IP3, TRAF4, TRANK1, TRAPPC11, TRAPPC4, TREM1, TREM2, TREML1, TREML2, TRIB3, TRIM13, TRIM35, TRIM38, TRIM39, TRIM66, TRIO, TRMT1, TRMT112, TRMT61B, TRMU, TRNAU1AP, TRPM1, TRPT1, TRPV2, TRPV5, TRRAP, TRUB2, TSACC, TSHR, TSPAN14, TSPAN4, TSPYL1, TSR3, TTC24, TTC38, TTC9C, TUBGCP5, TUT7, TYW5, UBALD1, UBAP1L, UBASH3B, UBB, UBD, UBE2D2, UBE2E2, UBE2H, UBE2S, UBE2V2, UBE3C, UBE4A, UBN1, UBR2, UBR5, UBXN1, UFD1, UGCG, UGGT2, ULK2, UNC119, UNC13B, UNKL, UPK2, UQCC3, UQCRC2, URM1, USP10, USP2, USP20, USP39, USP46, USP6NL, USPL1, UST, UTP23, UTP25, UTP3, UTP6, UTS2, UXS1, VAMP5, VAX2, VCAN, VCP, VCPKMT, VDAC1, VEZF1, VGF, VMA22, VPREB1, VPS37C, VPS37D, VSIG10L, VSIG8, VSNL1, VWA2, VWA3A, VWDE, WAC, WBP1L, WDFY1, WDFY2, WDFY3, WDR24, WDR74, WDR89, WDR90, WFDC2, WFDC8, WFIKKN1, WNT5B, WNT7B, WNT8B, WRNIP1, WWOX, XK, XPO6, XPO7, XPOT, XYLT1, XYLT2, YAE1, YIPF1, YPEL3, YPEL5, ZBED5, ZBTB14, ZBTB18, ZBTB33, ZBTB35, ZC3H10, ZC3H3, ZC3HC1, ZDHHC14, ZDHHC3, ZER1, ZFAND3, ZFAND4, ZFAT, ZFHX3, ZFP36L1, ZFP62, ZGRF1, ZKSCAN4, ZKSCAN7, ZMIZ2, ZMYND11, ZMYND12, ZNF140, ZNF169, ZNF184, ZNF197, ZNF236, ZNF26, ZNF280B, ZNF287, ZNF296, ZNF326, ZNF35, ZNF391, ZNF436, ZNF445, ZNF502, ZNF503, ZNF516, ZNF554, ZNF555, ZNF577, ZNF592, ZNF613, ZNF623, ZNF638, ZNF639, ZNF648, ZNF649, ZNF660, ZNF696, ZNF70, ZNF84, ZNF891, ZNHIT1, ZNRD2, ZNRF2, ZPBP, ZRANB2, ZSCAN12, ZSCAN23, ZSCAN26, ZSCAN31, ZSCAN9
